Source: Rummagene, which extracts columns of genes from supplementary tables. Genes are given as human symbols even where the study used another organism, and not in the table's order.

Genes (10): GSDME, CHD7, KCNQ4, MYH14, EYA4, MYO15A, WFS1, COL4A3, CDH23, OTOA
Column: v1.xml-Table_1-Gene

Paper: PMC6499369
